Gene lists read by software from the paper's tables and supplementary files (Rummagene). Names were converted to human gene symbols, whatever the organism studied; row order is not kept.

Genes (11): CCL2, CD68, CD86, HLA-DPA1, HLA-DPB1, HLA-DQB1, HLA-DRA, IL10, IRF5, MS4A4A, VSIG4
Column: fgene-12-679097.nxml--Gene_markers
Caption: the correlation between MEG3 expression and the above-stated markers by using the GEPIA database (**Table 6**)  Correlation analysis between MEG3 and relate genes and markers of dendritic cell, monocyte, TAM, and macrophages in GEPIAHLA-DPB1HLA-DQB1HLA-DRAHLA-DPA1BDCA-1(CD1C)BDCA-4(NRP1)CD11c (ITGAX)CD86CD115 (CSF1R)CCL2CD68IL10IRF5COX2(PTGS2)VSIG4MS4A4A

Paper: PMC8242350
